Paper: PMC8898926
Source: Rummagene, which extracts columns of genes from supplementary tables. Genes are given as human symbols even where the study used another organism, and not in the table's order.

Column: med-2022-0433.nxml--Cluster_1
Caption: were differences in the mutant genes and the mutation frequency among the 4 subgroups (**Table 3**)  Top 10 mutated genes in different subgroupsTP53KRASCDKN2AAGXTAHNAKAKAP6AOC1APBA2AQP4ATP9A
Genes (10): APOB, FCRL5, FLG, KCNH7, KRAS, NEB, PLEKHH2, SPATA31H1, SPTA1, TP53

Column: med-2022-0433.nxml--Cluster_2
Caption: were differences in the mutant genes and the mutation frequency among the 4 subgroups (**Table 3**)  Top 10 mutated genes in different subgroupsTP53KRASCDKN2AAGXTAHNAKAKAP6AOC1APBA2AQP4ATP9A
Genes (10): ADAMTS15, ADAMTSL3, GNAS, KRAS, NOS3, PSD, TENM2, TGFBR2, TMEM108, TP53

Column: med-2022-0433.nxml--Cluster_3
Caption: were differences in the mutant genes and the mutation frequency among the 4 subgroups (**Table 3**)  Top 10 mutated genes in different subgroupsTP53KRASCDKN2AAGXTAHNAKAKAP6AOC1APBA2AQP4ATP9A
Genes (10): CYP2C8, ESRRB, FN1, GANAB, MACF1, NSUN7, PRDM15, SNAP47, SRSF6, TRIM47

Column: med-2022-0433.nxml--Cluster_4
Caption: were differences in the mutant genes and the mutation frequency among the 4 subgroups (**Table 3**)  Top 10 mutated genes in different subgroupsTP53KRASCDKN2AAGXTAHNAKAKAP6AOC1APBA2AQP4ATP9A
Genes (10): AGXT, AHNAK, AKAP6, AOC1, APBA2, AQP4, ATP9A, CDKN2A, KRAS, TP53
